Source: Rummagene, which extracts columns of genes from supplementary tables. Genes are given as human symbols even where the study used another organism, and not in the table's order.

Genes (6): CXCL1, CXCL8, GAPDH, CXCL2, IL6, TCEAL1
Column: ACEL-25-e70295-s009.docx-4-Gene_name

Paper: PMC12740092
